Source: Rummagene, which extracts columns of genes from supplementary tables. Genes are given as human symbols even where the study used another organism, and not in the table's order.

Genes (14): CD82 CRYBG1 ST7 CDK2AP1 CADM1 ST18 ST14 SDCBP DENND2B ST13 KLF6 MMP11 RECK IL24
Column: 41586_2025_9702_MOESM3_ESM.xlsx-Supplementary_tables_-_overview-Unnamed_0

Genes (142): ZNF346 ZNF787 THBS2 DGLUCY FBXW10 C12orf43 TUT4 CFAP43 LOXL3 KRT38 TRIP11 EGFR WHR1 KCNT1 KCNMA1 ALKBH5 COIL PPP6R2 SPRED3 ZACN F12 PACS1 PDE4DIP FAM24A ADCY3 CNN2 PRDM4 C18orf63 CSTL1 SCAF4 OR51V1 TRAPPC11 CNBP PEX12 MAP1A NLRP13 BIVM-ERCC5 ALOX15B ADGRE3 NDE1 DDHD2 SLC10A1 KRT28 RELL2 MPP4 ZNF14 CRP WDR87 CRYZ REM2 HAPLN3 ECM1 DRC9 GOLM1 PYROXD2 EMC1 TMEM212 KRTAP6-2 TMCO1 HEBP1 CHEK2 RC3H1 ENTPD1 SMARCA4 GJB2 ARHGAP9 CATSPERT GPR12 SEC16A ZNF141 HLA-F USP48 LAMB2 MCC MMP27 TLR6 NPFFR2 ANK2 DNHD1 OSBPL1A OR51B5 SLC25A12 CFAP96 NUFIP1 INSL6 ENTPD3 FAM177B EI24 FHDC1 ADA RGS20 BMS1 SYDE2 KRT222 PXK LAMA4 TRMT1 TBC1D9B BHMT INVS GNAI1 PHKB ANKRD12 ALDH7A1 MCTP2 CNTNAP4 TOP2B CIROZ RCAN1 RSPO1 LIME1 CRYGN SLC22A16 IFIT3 ARHGEF33 LY9 SLC22A23 ADI1 BLOC1S4 PRSS35 GSDMD GKN1 CILP2 OBSCN ANGPTL7 MYO1D CDC42BPG LDLRAD2 TRIM23 MBOAT2 IL33 TLCD5 SPG11 ZNF226 TRIM43 PRSS58 C3 CSKMT VPS13B SKIC3 ORC5 ASB17
Column: 41586_2025_9702_MOESM3_ESM.xlsx-ST7_top_genes_clinical_ADHD-Unnamed_1

Genes (182): HNRNPA2B1 IGF2BP3 RPS25 SRRM2 HSPA1A NEURL4 RPL35 LUZP1 YBX3 ACTA2 MAP1A RBM39 MARK3 HSPA8 KIF2A HNRNPA0 CDC5L RPL17 DHX15 DDX18 NOL9 DDX39A RPL10A RPL3 RBM15 RPS26 RBMX MAP1S DLG3 SLC25A3 RPS20 YWHAQ TUBB HNRNPR TOP1 GRB2 PPFIA1 SYNCRIP FXR1 HNRNPC VIRMA RBM15B HSPA9 RPL10 HNRNPH1 ILF3 MTCL1 IGF2BP1 H2BC12 RPLP1 RPL6 H2AC8 RPL27A RRBP1 RPL11 HNRNPK DHX30 RPL38 RPS9 BCLAF1 CLASP1 WTAP SARM1 DDX17 DDX21 HNRNPA3 RPS2 RPL23A RPL7 RPS4X XRCC6 RPS13 ACTB PTBP1 TEX10 RPL4 MYH10 DDX5 RPL21 ZC3H13 RPS17 H1-4 PABPC1 CAPRIN1 DBN1 FUS ZNF593 NUCLEOLIN TUBB8B MAP1B SFPQ H1-5 RPL12 GTPBP4 PRPF19 RPS24 HNRNPU AP2B1 MPP7 RPL24 ACBD5 RPS15 TUBA3C HSPA5 RPS8 EEF1A1 HNRNPM RPS18 PELP1 RPL27 RRP1B NONO SRSF4 SAFB2 TRIM71 RPL7A MYH9 DDX3X TRA2B RPS10 RPS19 RPL15 RPLP2 RPL23 RPS5 TOP2A RPS3 SRSF5 HNRNPAB NPM1 XRCC5 TRIM28 H1-10 FXR2 HNRNPD RPL22 RPS3A TUBA1B PARP1 SRSF9 NACA DLG1 RPL31 LIN28A NCBP1 RPL13A RPS7 BTF3 HNRNPA1 RPL18 CEP170 RPS15A ILF2 RPL36 RPS6 GRSF1 TOP2B SMARCA5 RPS16 POLDIP3 MYEF2 H4C16 MATR3 FAU SRRM1 HERC2 DNAJC9 RPL30 DHX9 RPLP0 TUBB4A CAPZA1 PCMT1 RPL13 TMPO NUDT21 YBX1 RPS14 RPL5 ALYREF SRSF1 PRDX1
Column: 41586_2025_9702_MOESM4_ESM.xlsx-1_MAP1A_NPC-Unnamed_1

Genes (233): LUZP1 RPL35 FMR1 VAPB FAU MTCL1 ELAVL4 RBM39 RPS25 SSB LSM14B TUBA3C RPL10A SRRM2 RPL34 MAP1A TUBAL3 RPLP1 BCLAF1 RPL7 LUC7L2 DDX3X ATP5F1B RPL13 RPS19 SRRM1 H1-10 CAMK2B CEP170 RPS15 NEFL RPL19 RPS7 MAP6 H4C16 MAP1LC3B RAE1 EPRS1 INA H1-0 ACTA2 SPRYD3 MAP1LC3A EEF1A1 YWHAZ RPS2 RPL12 VIM NES RPS16 NUCLEOLIN THRAP3 PPFIA2 THSD7A MARK2 ZCCHC17 ACTB BTF3 FARP1 RPL13A DHX9 YWHAB IGF2BP2 PRPH YBX1 RPS23 SPTAN1 NOP58 RPS8 RPL27 RPL7A PRDX2 TOP1 ZC2HC1A RPL21 DCX RPL3 PPP2R1A ANK3 RPS9 PLEC PCMT1 HNRNPUL1 HNRNPH1 RPL17 HSPA12A TUBB8B HNRNPK PURA RBMX RPS15A ALYREF STAU1 EPB41L3 RPLP0 CHLSN MARK3 UCHL1 PPFIA1 NOP56 GAP43 HNRNPM RPL4 HNRNPR RPL23A RPS18 MARK1 CKAP4 RPLP2 RPS20 CMAS MACROH2A2 CEP170B HP1BP3 KIF2A RPS6 SLC25A5 PYM1 IGF2BP3 NEURL4 TUBB2A RPS13 TUBB3 H1-5 ATP5F1A RPL18A ALDOA RPS3A CTNNA2 TUBA1B ILF2 RPL8 RPS11 RPL24 ZC3H13 PRDX1 CKB HERC2 HSPA8 RPS24 ACBD5 RPL18 RPL30 H2AC8 MACROH2A1 FXR1 RPL10 CLASP2 RPS12 HSPA1A EPB41L1 SYNCRIP H3C12 MYEF2 MYCBP2 HNRNPA1 RPL15 SPTBN1 MTCL3 CLTC RPS5 HNRNPD YWHAG PURB RPS3 DDX17 RPL11 MYO5A HSPA9 SRCIN1 PUF60 PGAM5 NPM1 RPS17 HSPA5 YBX3 RPL36 TUBB RPL6 RPL22 NDEL1 HNRNPA0 RPL26 ACAP3 SLC25A3 CSNK1A1 RPS4X DAPK3 GRB2 HNRNPU H1-4 MAP1S MAP1B SRSF1 CIRBP DHX30 PABPC4 G3BP2 RPS10 XRCC6 YWHAE MAP7D1 MATR3 MAP2 PLEKHA5 RPS14 H2BC12 NEFM HNRNPA2B1 DCLK1 EPB41L2 DHX36 AP2B1 HNRNPA3 MTDH PRKRA ANK2 XRCC5 AGTPBP1 YWHAQ WTAP CLASP1 MTCL2 FXR2 TUBB4A RCN2 SARM1 IMMT IGF2BP1 ILF3 ZC3HAV1 AP2A2 PABPC1
Column: 41586_2025_9702_MOESM4_ESM.xlsx-2_MAP1A_ExN-Unnamed_1

Genes (124): RPS14 ATP5PB RPS18 ANO8 FUS ITIH3 PLD3 RPS9 TRIM21 BCLAF1 PCMTD2 HNRNPU PPM1L INA HNRNPCL1 RPS23 KCTD8 RPS28 H2AC8 HSPA5 HNRNPK RPS10 ELAVL1 H2BC12 HMGA1 YBX1 HNRNPA3 ELOB RPL26 H2BC11 HSPA1A MIB1 RPL29 IKBIP H4C16 WFS1 ATP5F1A SRRM2 BTBD17 HMGA2 PRDX1 RPS7 RPL22 RPL27 RPA1 APOE MAP1B TIMP3 RUFY3 ACTB NES RPS8 PABPC1 HSPA8 RPLP2 RPS16 RBM39 RPL19 LUC7L2 HNRNPA2B1 EEF1A1 SFPQ VIM AKAP9 XRCC1 RPS15A FAU RPS24 PARD3 RPS2 HNRNPM RPL28 TUBA1B DCX APOA1 ZNF593 HNRNPA1 TMPO PCMT1 MB21D2 RBMX HBD HIP1R ATP5F1B HSPA9 H1-5 RPS17 RPS4X TUBA3C RPL8 RPL23 ALYREF HNRNPH1 NPM1 EPB41L5 RPS25 TUBB8B TUBB ZCCHC17 SLC25A5 RPL35 NEFL RPS20 RPL38 H1-4 IGF2BP1 RPS13 LIG3 DACH1 NEFM RPS29 A2M RIN2 RPS19 TUBB4A KCTD12 RPL11 RPS3 RPS15 PARP1 RPL23A ARHGEF11 RPS6 RPL24
Column: 41586_2025_9702_MOESM4_ESM.xlsx-3_ANO8_NPC-Unnamed_1

Genes (196): BASP1 RPL36A UCHL1 H2AC8 RPL35 HSPA12A HSPA9 PRDX2 EEF1A1 NES ANO8 SNAP25 HSPA1A ARF3 SPTAN1 TUBB3 RPS15A RCN1 DPYSL2 RPLP2 RPL27 NEFH H4C16 SRRM1 TUFM SPTBN2 DDX3X RPL13 FRMD4A ATP5PO RPS9 RPS10 SYT11 VAMP2 YWHAB CACNA2D1 H3C12 FLOT1 ACTA2 RPS18 RAB11FIP2 RPS4X INA RPS2 CLTC SLC25A4 KCTD12 HNRNPA3 MB21D2 H1-4 TUBB8B PKM NEFL GAP43 H1-5 MAP7 HSPA5 WFS1 SLC25A3 ZCCHC17 RPS6 GNAO1 TUBA3C HSPA8 ZNF451 SPTBN1 PCMT1 MAP6 MTFR1L YWHAZ ATP5F1C ARHGEF11 RPS5 IMMT RPS16 AP2B1 CACNB4 KCTD8 RALA PAK5 PKP4 CKB HSP90AA1 PLEKHA5 EPB41L1 STXBP1 DPYSL3 VCP DCLK1 ZNF593 CLASP2 RPS13 HP DST RPS14 RPL28 MAP1B HNRNPA1 PPM1L CAMSAP3 RPS20 HNRNPD TUBB4A YWHAG KHDRBS1 RPS25 LAMB1 RPS23 CRMP1 ACTB RIMS1 BTBD17 HNRNPM YWHAQ RPL29 RPS7 CBARP NEFM SRCIN1 RPS8 RPL23 LAMA1 CTNND1 FAU RUFY3 SLC25A5 YWHAE RPS19 HNRNPH1 MARCKS PLEC PRKAR2A LAMC1 TUBA1B TRIM21 YBX1 RPL17 PPIA EPB41L2 MAP7D1 VIM CEP170 H2BC12 MARK2 ATP5F1A HSPA4 ATP1A3 CACNB1 SFXN3 HIP1R MYH10 CCDC184 RPL22 CACNB3 MYL6 RPS3 TUBB2A A2M KRT222 RPS15 HNRNPA2B1 RIN2 RPL11 DCX ATP1A1 RPS24 FUS PRICKLE2 CACNA1E RPL23A EPB41L3 HNRNPK RCN2 CHCHD3 SYNM ATP2B1 ANK2 SRRM2 AK5 PRPH GAPDH RBM39 EPPK1 MARK3 MARK1 RPS17 PPFIA3 ATP5F1B KIDINS220 NCAM1 FXR1 EMD TUBAL3 TUBB RPL24 RUVBL1
Column: 41586_2025_9702_MOESM4_ESM.xlsx-4_ANO8_ExN-Unnamed_1

Genes (334): HNRNPAB HNRNPR CLASP1 PPIA RPL27A CMAS RPS19 RIMS1 PPP1CB RRBP1 FXR1 G3BP2 MOCS2 MYH9 PPP1R9A CSNK1A1 NPM1 SFPQ FMNL2 RPL34 ARHGAP21 CHLSN DNAJC9 TPM4 RPL10 RBMX PLEKHA5 ATP5F1B IGLL5 HNRNPH1 SRSF5 SPECC1L NDEL1 MYO1B YWHAQ PARD3 DLG1 MYEF2 HIP1R PRPH ZC3HAV1 RPL13 DHX30 RAI14 LAMC1 YBX1 HNRNPUL1 ABLIM1 HSPA8 TMOD1 ARHGEF11 PARP1 UCHL1 AFAP1 RPL7 LRRFIP2 NOP56 RPS15A MYL12B RPL31 RPS8 CAPRIN1 PPM1L HNRNPU PRDX1 YBX3 HP1BP3 RPL23A PLXDC2 NAP1L1 SPTBN2 SLC25A3 RPL26 L1CAM RPS4X RPL27 CIRBP STAU1 CORO1C MAP2 MACF1 RAC1 MAP1S HERC2 GABARAPL2 MYO5A THSD7A HNRNPM YWHAG FSCN1 HNRNPD HSPA5 RPL21 EPB41L1 CYTH3 PPP1R12A YWHAZ TRIM28 LIN28A RPL28 WFS1 ADGRV1 ILF3 MYH10 SPTAN1 RPL36 MPRIP RPS10 RPL35 ACTB PRR36 GAPDH MAP1B YWHAE SRRM1 SRRM2 CALM2 TOP2A RPL11 ATP5F1A RPS16 PABPC1 AGTPBP1 SPTBN1 TEX10 HSP90AB1 CAPZA1 MARK2 CEP170 PRKRA PPFIA3 RPS2 ACTG2 RPL23 KCTD12 MYL6 PPP1CA RAE1 EPB41L3 MTCL1 CAMK2B FXR2 AP2B1 SSB CACNB4 RPLP1 EPB41L2 HSPA1A RPL14 ACTBL2 NONO CRABP1 SYNCRIP ALYREF IGF2BP3 CORO2B RPUSD3 RALA RPS5 RBM39 CACNB3 MAP1LC3B RABL6 RPS3A PPP1R18 MAP7D1 SARM1 HNRNPA0 NACA VIM RPL8 VAMP2 SNX9 RPLP2 DYNLL2 SRCIN1 ATP6V1B1 RPL3 RPL17 TANC2 C3 PPP1R9B RPL13A RPS3 LUZP1 TUBB2A RTN4RL2 RPL22 TPM1 RPS6 RPS14 JUP IKBIP ARPC5L MTCL3 GNAO1 COL1A1 RFC1 CAPZB POLDIP3 CTNNA1 PRPF8 SRSF4 RPL10A CNTN1 ATP5F1C TPM3 CTNNA2 RPS26 BTF3 HRAS RPS13 WTAP MYO18A MARK3 PABPC3 KIF2A NEURL4 USO1 RPL4 NUCLEOLIN CTNNB1 ACAP3 SPRYD3 PELP1 DDX21 NEFM CORO2A H1-5 LSAMP CACNA2D1 NEFL RBM15 VDAC2 RPS7 KCTD8 DYNC1H1 BASP1 HNRNPA3 GAS2L3 RPLP0 ENO1 GNAQ MARK1 TMOD3 YWHAH RPL18 PSD2 SYT1 MTCL2 TIMP1 SIPA1L3 ADD1 SYT11 TRA2B CBARP CTTN MYL6B RPL7A HNRNPA1 ACTA1 RPL18A MAP1LC3A ILF2 RPS9 EEF1A1 XRCC5 RPS24 DAPK1 CACNB1 GRB2 GNB1 TOP1 RPL15 H2BC21 HSPA12A USP42 PPFIA2 VAPB RPS15 SF3B1 SVIL EPRS1 RPL24 DDX17 DDX3X ZC3H13 RPL5 IGF2BP1 H1-4 PPP2R1A SRSF1 FARP1 PYM1 RPL30 TUBA1A MTDH CKAP4 CLASP2 XRCC6 PRPF19 DHX9 RUFY3 H1-10 MYCBP2 GNG2 RPL19 GTPBP4 ALDOA H1-0 RIN2 ACBD5 CAPZA2 DHX36 RTP1 CDC73 SNAP25 BCLAF1 RPS12 PGAM5 INA ARPC1A DBN1 TUBB KRT2 GAP43 RPL12 PPFIA1 PURA MAP6 RPL6 VIRMA DDX5 GNAS
Column: 41586_2025_9702_MOESM4_ESM.xlsx-5_PPI_Networks-Unnamed_1; 41586_2025_9702_MOESM4_ESM.xlsx-6_Interactor_Annotations-Supplementary_PPI-Table_6_For_header_description_see_the_overview_sheet

Paper: PMC12823435
